Paper: PMC11591016
Source: Rummagene, which extracts columns of genes from supplementary tables. Genes are given as human symbols even where the study used another organism, and not in the table's order.

Column: antioxidants-13-01299.nxml-Table_1-Gene
Genes (5): MMGT1, MT1E, MT1F, S100P, SLC30A1
